Paper: PMC7531134
Gene lists read by software from the paper's tables and supplementary files (Rummagene). Names were converted to human gene symbols, whatever the organism studied; row order is not kept.

Column: 12935_2020_Article_1551.nxml--Gene
Caption: Total RNA was extracted using Trizol (**1**)  Primer sequences for RT-qPCRmiR-367LPA1MCM2MMP2MMP9VEGFGADPHU6
Genes (5): LPAR1, VEGFA, MMP9, MMP2, MCM2
